Gene lists read by software from the paper's tables and supplementary files (Rummagene). Names were converted to human gene symbols, whatever the organism studied; row order is not kept.

Genes (14): AMER1 CLCN7 CTSK FAM20C GJA1 LRP5 OSTM1 PLEKHM1 SNX10 SOST TCIRG1 TNFRSF11A TNFRSF11B TNFSF11
Column: AJMG-170-2988-s001.docx-0-Symbol
Caption: Supporting Information  Click here for additional data file

Genes (26): AMER1 ANKH CA2 CLCN7 CTSK DLX3 FAM20C FERMT3 GJA1 HPGD IKBKG LEMD3 LRP5 OSTM1 PLEKHM1 PTH1R RASGRP2 SNX10 SOST TBXAS1 TCIRG1 TGFB1 TNFRSF11A TNFRSF11B TNFSF11 TYROBP
Column: AJMG-170-2988-s001.docx-0-Gene_name
Caption: Supporting Information  Click here for additional data file

Genes (11): ATP7B CA2 CLCN5 CTNS FAH GALT HPD OCRL SLC2A2 SLC4A4 TAT
Column: AJMG-170-2988-s001.docx-1-Gene_name
Caption: Supporting Information  Click here for additional data file

Genes (36): AMER1 ANKH ATP7B CA2 CLCN5 CLCN7 CTNS CTSK DLX3 FAH FAM20C FERMT3 GALT GJA1 HPD HPGD IKBKG LEMD3 LRP5 OCRL OSTM1 PLEKHM1 PTH1R RASGRP2 SLC2A2 SLC4A4 SNX10 SOST TAT TBXAS1 TCIRG1 TGFB1 TNFRSF11A TNFRSF11B TNFSF11 TYROBP
Column: AJMG-170-2988-s001.docx-3-Gene
Caption: Supporting Information  Click here for additional data file

Paper: PMC5132132
